Paper: PMC12678423
Source: Rummagene, which extracts columns of genes from supplementary tables. Genes are given as human symbols even where the study used another organism, and not in the table's order.

Column: 41698_2025_1172_MOESM1_ESM.pdf-1-Gene
Genes (9): AKT1, BRCA1, BRCA2, ESR1, FGFR1, PIK3CA, PTEN, RB1, TP53
